Paper: PMC6457298
Gene lists read by software from the paper's tables and supplementary files (Rummagene). Names were converted to human gene symbols, whatever the organism studied; row order is not kept.

Column: 1621054.f6.docx-0-Gene
Caption: Supplementary Table 1: the sequences of primers used for qPCR reaction  Click here for additional data file
Genes (7): NOTCH1 SOX2 GAPDH POU5F1 KDM4C ALDH1A1 MYC
